Paper: PMC12829014
Gene lists read by software from the paper's tables and supplementary files (Rummagene). Names were converted to human gene symbols, whatever the organism studied; row order is not kept.

Column: 12967_2025_Article_7505.nxml-Table_1-Gene_name_and_NCBI_gene_link
Genes (49): SLC25A32, SLC25A14, SLC25A23, SLC25A42, UCP3, SLC25A3, SLC25A51, SLC25A26, SLC25A2, UCP1, SLC25A13, SLC25A31, UCP2, SLC25A36, SLC25A35, SLC25A46, SLC25A11, SLC25A34, MTCH1, SLC25A10, SLC25A1, SLC25A18, SLC25A16, SLC25A12, SLC25A44, SLC25A27, SLC25A53, SLC25A47, SLC25A24, SLC25A48, MTCH2, SLC25A21, SLC25A28, SLC25A17, SLC25A39, SLC25A30, SLC25A40, SLC25A22, SLC25A19, SLC25A25, SLC25A38, SLC25A52, SLC25A43, SLC25A41, SLC25A37, SLC25A45, SLC25A4, SLC25A33, SLC25A29

Column: 12967_2025_Article_7505.nxml-Table_1-alias
Genes (26): UCP3, SLC25A36, MTCH1, SLC25A53, APC2, SLC25A28, MTCH2, SLC25A40, SLC25A39, SLC25A52, SLC25A17, SLC25A11, SLC25A51, SLC25A10, ORC2, ORC1, SLC25A16, SLC25A27, SLC25A26, SLC25A33, CDC27, UCP1, SLC25A37, SLC25A18, SLC25A14, UCP2
